Gene lists read by software from the paper's tables and supplementary files (Rummagene). Names were converted to human gene symbols, whatever the organism studied; row order is not kept.

Genes (13): APOD, CASP3, CBL, CNTF, DHH, IGF1R, LGALS8, LIMK1, PTGDS, RAB27A, S100A8, S100A9, TRPV1
Column: NRR-17-1998.nxml--Key_proteins
Caption: **Table 4**  Key proteins that were assigned to sciatic nerve cellsMSLNMPZEGR2DHHMADDSYNPOLGALS8SFRP1HSPB8LYNNTN1POSTNIGF1RIGFBP5TXNIPNFIBCD63APODARPP19

Genes (19): APOD, ARPP19, CD63, DHH, EGR2, HSPB8, IGF1R, IGFBP5, LGALS8, LYN, MADD, MPZ, MSLN, NFIB, NTN1, POSTN, SFRP1, SYNPO, TXNIP
Column: NRR-17-1998.nxml--Key_protein
Caption: **Table 4**  Key proteins that were assigned to sciatic nerve cellsMSLNMPZEGR2DHHMADDSYNPOLGALS8SFRP1HSPB8LYNNTN1POSTNIGF1RIGFBP5TXNIPNFIBCD63APODARPP19

Paper: PMC8848594
